Paper: PMC12110801
Source: Rummagene, which extracts columns of genes from supplementary tables. Genes are given as human symbols even where the study used another organism, and not in the table's order.

Column: ijms-26-04475.nxml-Table_2-UpregulatedGenes
Genes (9): SERINC2, CLEC2B, LY96, HBG2, MAN1A2, RSAD2, HBG1, RPS24, RPL31

Column: ijms-26-04475.nxml-Table_2-DownregulatedGenes
Genes (10): PRTN3, ORM1, RNASE3, CTSG, CHIT1, DEFA4, BPI, MMP8, SLC68A1, OLFM4

Column: ijms-26-04475.nxml-Table_3-Upregulated_Genes
Genes (10): FBLN2, TDRD9, IL12RB2, RRM2, S100A8, EDAR, FCRL5, MZB1, LYPD2, PACSIN1

Column: ijms-26-04475.nxml-Table_3-Downregulated_Genes
Genes (8): HBG1, DEFA4, OLFM4, SERINC2, IFI27, S100A8, PRTN3, HBG2

Column: ijms-26-04475.nxml-Table_4-UpregulatedGenes
Genes (9): USP18, SIGLEC1, OASL, IFIT3, HERC5, IFI27, RSAD2, CMPK2, IFI44L

Column: ijms-26-04475.nxml-Table_4-DownregulatedGenes
Genes (9): CD177, RPS24, HBG1, CCDC34, MMP8, SERINC2, HBG2, OLFM4, COX7B
